Gene lists read by software from the paper's tables and supplementary files (Rummagene). Names were converted to human gene symbols, whatever the organism studied; row order is not kept.

Genes (19): BARD1 COP1 MARCHF6 MSL2 NSMCE1 NSMCE2 RANBP2 RBBP6 RCHY1 RNF113A RNF168 RNF4 RNF8 TRAF2 TRAIP TRIM28 TRIM61 TRIM64B UBE2I
Column: 41467_2025_62368_MOESM1_ESM.pdf-0-Gene

Genes (20): ANAPC11 COP1 MARCHF6 MSL2 NSMCE1 NSMCE2 RANBP2 RBBP6 RNF113A RNF168 RNF25 RNF4 RNF8 TRAF2 TRAIP TRIM28 TRIM49 TRIM61 TRIM64B UBE2I
Column: 41467_2025_62368_MOESM1_ESM.pdf-1-Gene

Genes (20): ANAPC11 BARD1 BRCA1 MARCHF6 MIB1 MNAT1 NSMCE1 NSMCE2 RNF113A RNF216 RNF4 RNF8 SENP6 TRAF7 TRAIP TRIM11 TRIM28 TRIM61 UBE2I ZNRF2
Column: 41467_2025_62368_MOESM1_ESM.pdf-2-Gene

Genes (20): ANAPC11 BARD1 COP1 MARCHF6 MIB1 NSMCE1 NSMCE2 PIAS1 RNF113A RNF126 RNF216 RNF4 RNF8 SENP5 TRAF7 TRAIP TRIM11 TRIM28 TRIM61 UBE2I
Column: 41467_2025_62368_MOESM1_ESM.pdf-3-Gene

Paper: PMC12325937
